Paper: PMC10631086 (part 2 of 2)
Gene lists read by software from the paper's tables and supplementary files (Rummagene). Names were converted to human gene symbols, whatever the organism studied; row order is not kept.

Column: 12967_2023_4674_MOESM1_ESM.xlsx-Table_S3-Unnamed_5
Genes (31): AFTPH, APAF1, ARHGAP26, ATAD2B, ATP2C1, DENND4C, EEF1AKMT1, ELK4, EXOC1, FARP2, FARSA, FIP1L1, FNDC3B, FRYL, KMT2E, MAP3K5, MTRF1, PCCA, PHKB, PICALM, PITRM1, PRDM5, PRKD3, RERE, RPAP2, SETBP1, SGCE, SLC38A1, SLF1, TDRD3, ZZZ3

Column: 12967_2023_4674_MOESM1_ESM.xlsx-Table_S3-Unnamed_8
Genes (30): AFTPH, APAF1, ARHGAP26, ATAD2B, ATP2C1, DENND4C, EEF1AKMT1, ELK4, EXOC1, FARP2, FARSA, FIP1L1, FNDC3B, FRYL, KMT2E, MAP3K5, MTRF1, PCCA, PHKB, PICALM, PITRM1, PRDM5, PRKD3, RERE, RPAP2, SETBP1, SGCE, SLC38A1, SLF1, TDRD3

Column: 12967_2023_4674_MOESM1_ESM.xlsx-Table_S6-Unnamed_5
Genes (1272): AAK1, AAMP, ABCA13, ABCB10, ABCB8, ABCF2-H2BK1, ABHD14B, ABL2, ABLIM3, ACACB, ACAD9, ACADVL, ACAP1, ACCS, ACE, ACKR2, ACOX2, ACSL1, ACSM5, ACTR8, ADAM15, ADAM17, ADAM19, ADAM9, ADD1, ADGRG1, ADGRV1, ADHFE1, ADRA1A, ADRB1, AGA, AGAP3, AGBL1, AGBL5, AGPAT1, AGPAT3, AGRP, AHCYL1, AK6, AKAP7, AKR1C3, AKR1E2, AKT2, AKT3, ALG1, ALOX15, ALOX5, AMDHD1, AMPD3, AMZ1, ANAPC11, ANAPC7, ANGPTL1, ANK3, ANKRD10, ANKRD12, ANKRD42, ANKRD46, ANLN, ANO10, ANPEP, AOPEP, AP1M1, AP2A1, AP4E1, AP5Z1, APPL2, ARF4, ARFGEF1, ARHGAP15, ARHGAP17, ARHGAP22, ARHGAP33, ARHGDIA, ARHGEF18, ARHGEF28, ARHGEF3, ARL10, ARL14EP, ARL16, ARL2, ARMC3, ARMC9, ARPC1B, ARPC2, ASAH1, ASAP1, ASCC1, ASPH, ATF3, ATG4D, ATG5, ATL2, ATM, ATOSA, ATP11A, ATP11C, ATP1A1, ATP1A2, ATP5F1C, ATP5MC2, ATP5MK, ATP6V0E2, ATP8B1, ATRAID, ATRX, AUTS2, AVIL, B4GALT4, BABAM1, BACC1, BACE1, BACH2, BAG4, BAZ1A, BBIP1, BBLN, BBS9, BCAS4, BCKDHA, BCL2L12, BCL2L13, BCLAF1, BCS1L, BDP1, BEND3, BEND5, BEND7, BGN, BIRC7, BLOC1S5, BLOC1S6, BNC2, BNIP1, BOD1L1, BOLA3, BOP1, BTBD9, BTN3A2, BUD13, C11orf16, C14orf132, C1QTNF3, C21orf58, C3AR1, C8orf88, CAB39L, CACNA2D2, CACNB4, CALML4, CANT1, CAP1, CAPG, CAPRIN2, CARD19, CARM1, CARS1, CARS2, CASC3, CASP6, CASS4, CASZ1, CBX3, CCAR1, CCDC106, CCDC120, CCDC122, CCDC24, CCDC30, CCDC59, CCDC66, CCDC77, CCDC85C, CCM2, CCNB2, CCNI, CCNJ, CCS, CCT2, CD22, CD226, CD276, CD33, CD36, CD3D, CD74, CD84, CD8A, CDC37L1, CDCA7L, CDH13, CDH23, CDIN1, CDK5RAP2, CDKL2, CDKN1C, CDKN2D, CDS2, CEACAM3, CENPS, CEP120, CEP126, CEP128, CEP78, CEP97, CES1, CES2, CFAP161, CFAP20, CFAP410, CHCHD4, CHD1, CHD2, CHD7, CHD9, CHID1, CHRDL1, CHRM4, CHRNA1, CHSY1, CIAO1, CIBAR1, CIMAP1C, CIZ1, CKLF, CKS2, CLASP2, CLDN5, CLIC2, CLK4, CLN3, CLNS1A, CLU, CMC2, CMTM7, CMTR2, CNFN, CNNM2, CNOT10, CNOT2, CNOT4, CNPY4, CNTFR, COL12A1, COL13A1, COL21A1, COMT, COMTD1, COPS3, COPZ1, COQ6, COX4I1, CPEB1, CPM, CPNE5, CPVL, CROT, CRTC3, CRY2, CRYBG1, CRYM, CS, CSNK1E, CSTF2T, CSTPP1, CTCF, CTDSP1, CTF1, CTSB, CTSD, CTSF, CTSH, CTSW, CTTNBP2NL, CTU2, CUX1, CWF19L2, CYFIP2, CYP2R1, DALRD3, DAPP1, DBF4, DBP, DCAF6, DCPH1, DCSTAMP, DCUN1D4, DDR2, DDX3X, DDX60L, DEFB1, DEFB4A, DENND1A, DENND1C, DENND4B, DEPP1, DERL3, DES, DESI1, DGLUCY, DHCR7, DHFR2, DHRS1, DHRS9, DHX29, DHX32, DHX58, DIAPH2, DIXDC1, DLG1, DLST, DMTN, DNAH6, DNAJB4, DNAJC13, DNAJC7, DNASE1L3, DNLZ, DNMT1, DOCK7, DPEP2, DPH7, DPM1, DPY19L3, DPYS, DPYSL2, DRC8, DRG2, DSEL, DTL, DTX2, DUOX1, DUSP14, DUSP19, DYSF, DZIP3, EAF2, ECHDC1, ECM1, ECM2, EDA2R, EEF1AKMT2, EEF1G, EFEMP2, EGR2, EHD1, EIF2A, EIF2B4, EIF5A, ELAPOR1, ELF1, ELOVL5, EMC3, EML3, ENDOV, ENTR1, EOGT, EOLA1, EP300, EPB41, EPB41L3, EPB41L4A, EPHA2, ERBB3, ERBIN, ERF, ERGIC3, ERICH3, ERMP1, ESCO1, ESYT2, ETF1, ETFBKMT, ETV3, ETV6, EVI2B, EXOC4, EXOC5, EXPH5, EXT2, F11R, FAAP20, FAM110A, FAM124B, FAM135A, FAM13A, FAM13B, FAM149A, FAM151B, FAM177A1, FAM228B, FAM91A1, FASN, FASTKD5, FBN3, FBXL14, FBXL17, FBXO16, FBXO31, FBXO36, FBXW9, FDFT1, FERMT3, FGF7, FGFR4, FIBCD1, FIBP, FIP1L1, FKBP1A, FKBP7, FLYWCH2, FMN1, FMO1, FMO4, FNBP1, FOSB, FOXF2, FOXJ2, FPR1, FSBP, FTSJ3, FUS, FYB2, GADD45A, GALNT11, GAS7, GATAD1, GATD3, GATM, GBP4, GCDH, GCLC, GET4, GFM1, GFPT2, GFUS, GGNBP2, GK, GKN2, GLMP, GLT8D2, GLYR1, GNA13, GNAL, GNG5, GNL3, GNRH1, GORAB, GPA33, GPAT4, GPC5, GPI, GPR146, GPR153, GPR157, GPR68, GPRC5A, GPX3, GRAMD2B, GRB2, GRPEL1, GRSF1, GTF2H2, H2BC17, H4C16, H4C5, HBA1, HCK, HDAC4, HDAC9, HECTD4, HEG1, HELLS, HEY1, HGD, HHAT, HIVEP3, HLA-C, HLA-DOB, HLA-DPB1, HMG20B, HNMT, HNRNPA3, HNRNPU, HNRNPUL1, HOOK3, HOPX, HPGD, HPS4, HS3ST2, HSBP1L1, HSD17B6, HSFX2, HSP90AA1, HSP90B1, HSPBP1, HTR2B, HYCC1, HYOU1, IDE, IDUA, IFI16, IFI6, IFNLR1, IFT20, IFT57, IFT74, IFTAP, IK, IKZF5, IL2RG, IMP4, IMPA2, ING3, INO80E, INTS11, INTS4, INTS7, INTS9, IP6K2, IQCK, IQGAP1, IQGAP3, IQSEC2, IQSEC3, IRAK4, IRF2, IRF8, ITCH, ITGA2, ITGB3BP, JMJD7, JOSD1, KAT14, KAT6A, KBTBD2, KCNE3, KCNIP2, KDM2B, KDM4B, KDM5C, KEAP1, KHDRBS2, KIAA1191, KIF1B, KLF16, KLHDC4, KLHL20, KLHL26, KMT5A, KMT5B, KTN1, LAG3, LARP7, LCMT1, LDB1, LDHB, LETMD1, LFNG, LIG1, LIG4, LILRA1, LIMA1, LIMCH1, LITAF, LIX1L, LMO3, LMTK1, LNPK, LOC102723475, LOC102724023, LOC728743, LOXL2, LPCAT1, LPCAT4, LRIG2, LRP11, LRRC25, LRRC4B, LRRC8D, LSMEM1, LTBR, LUC7L3, LY6E, LYNX1-SLURP2, LYRM1, MAB21L4, MAF, MAGED1, MAGED2, MAIP1, MAN2B1, MANF, MANSC4, MAP3K10, MAP3K11, MAP3K13, MAP4K4, MAPK10, MAPK7, MARCHF1, MARCHF6, MARCO, MARK3, MARS1, MATCAP1, MBLAC2, MBNL3, MCEE, MED16, MED17, MED7, MEF2C, METTL17, METTL21A, METTL3, MFAP5, MFGE8, MFNG, MFSD1, MFSD12, MIA2, MIA3, MICU3, MIEF2, MIF4GD, MILR1, MIPOL1, MIS12, MISP, MLX, MMP9, MMRN2, MNS1, MOAP1, MOB3C, MORN5, MPIG6B, MPRIP, MRGPRF, MRPL15, MRPL34, MRPL42, MRPL53, MS4A4A, MS4A6A, MS4A7, MSANTD4, MSANTD7, MSH5, MSLN, MSRB2, MTG2, MTMR2, MVB12A, MX1, MXRA5, MXRA8, MYO1B, MYO1G, N4BP2L1, NAA38, NAB1, NAP1L1, NAV3, NAXD, NCALD, NCAM1, NCBP2, NCOA5, NCR3, NDEL1, NDRG2, NDUFAF2, NDUFC1, NDUFV2, NEK6, NFASC, NFATC1, NFIX, NHERF1, NHS, NHSL1, NICN1, NIM1K, NIP7, NLRC5, NLRP3, NMB, NME7, NNMT, NOAZFP, NOC2L, NOD2, NOL3, NOL9, NOMO3, NONO, NOS2, NOS3, NOSIP, NPEPPS, NPIPB12, NPIPB5, NR3C1, NR4A1, NR6A1, NREP, NRP1, NRP2, NSD2, NSMCE4A, NSUN2, NSUN4, NSUN7, NT5C, NUB1, NUBP1, NUCB1, NUDT22, NUDT3, NUDT7, NUFIP1, NUP153, NUP58, NXN, OASL, OCRL, OGG1, OLFML2B, OMG, OPA1, ORM1, OS9, OSBPL11, OSBPL1A, OSBPL5, OTUD5, OXNAD1, P2RX7, P2RY2, P4HB, PAN3, PANK2, PANK4, PAQR5, PARP11, PARP6, PAXBP1, PCDHGB5, PCDHGC3, PCGF1, PCID2, PCNX4, PCOLCE2, PCSK7, PCYOX1L, PDE4B, PDGFRB, PDP1, PDPR, PDXK, PDZRN3, PEA15, PES1, PFDN1, PFDN5, PFKM, PGAM1, PGGHG, PGM3, PGPEP1, PHACTR2, PHC2, PHF10, PHF11, PHF19, PHLDA2, PI4KA, PIAS3, PIGB, PIGN, PIGW, PIGX, PIH1D2, PIK3C3, PIK3CD, PIK3R1, PIK3R2, PIK3R5, PIP5K1C, PITRM1, PKD1, PKHD1L1, PKM, PKNOX2, PLA2G2D, PLD2, PLEK, PLEKHB2, PLEKHG4, PLOD3, PLPPR4, PLXND1, PMEPA1, PNP, POC1B, PODXL, POGZ, POLD2, POLE, POLR1C, POLR2E, POLR3C, POMZP3, PPARGC1A, PPFIBP1, PPIL2, PPIP5K2, PPM1G, PPP1R18, PPP1R21, PPP2R1B, PPP2R2D, PPP2R5C, PRDM16, PRDM2, PREB, PRELID3B, PRG4, PRKCH, PRKCI, PRKD1, PRKD2, PRKG2, PRMT2, PRMT5, PRMT9, PRPF40A, PRPSAP1, PRR16, PRR29, PRR5, PRRG1, PRRG2, PRRX1, PSMA7, PSRC1, PTGDS, PTGIS, PTMS, PTPMT1, PTPN11, PTPN13, PTPN18, PTPRD, PTPRM, PTPRO, PUM1, PUS1, PVR, PXDC1, PYROXD1, QTMAN, QTRT2, R3HCC1, RAB18, RAB21, RAB25, RAB34, RAB3GAP1, RAB40C, RAB4A, RAB5IF, RAB7A, RAB8B, RABEP1, RABGGTA, RABL2A, RABL3, RACK1, RAD17, RAD51B, RAD51C, RADIL, RALGDS, RALY, RANBP3, RAP1GDS1, RARG, RARRES1, RARRES2, RASGRP3, RASSF1, RASSF4, RASSF8, RAVER1, RBBP6, RBIS, RBM12, RBM17, RBM3, RBMS1, RDH14, REC8, RECQL5, RELA, RGL2, RGL3, RHBDD1, RHBDF1, RHOT1, RIC1, RIDA, RIF1, RINT1, RIOK3, RIPK3, RMDN2, RMND1, RNASEK, RNF126, RNF13, RNF19A, RNF34, RNPS1, ROBO3, ROR1, RPAP2, RPH3AL, RPL13, RPL13A, RPL23A, RPL32, RPL36, RPL41, RPP25L, RPS16, RPS6KB2, RPS9, RRAD, RSF1, RTCB, RTTN, RUBCN, RUFY2, S100A14, S100A4, SAAL1, SARS1, SART3, SCAF11, SCAP, SCARF1, SCML1, SCUBE2, SDF2, SEC23B, SECTM1, SELE, SELENOI, SEMA4D, SEMA6C, SEPTIN3, SERBP1, SERPINH1, SETD2, SF3B2, SFN, SGF29, SGK3, SH2D2A, SH3TC1, SHC2, SIAE, SIAH1, SIGLEC8, SIGMAR1, SIK2, SIPA1L2, SIRPG, SKAP2, SLC12A7, SLC25A25, SLC25A3, SLC29A1, SLC34A2, SLC35F6, SLC35H1, SLC38A10, SLC38A12, SLC38A9, SLC39A13, SLC39A8, SLC41A2, SLC45A4, SLC49A4, SLC5A1, SLC6A6, SLC71A2, SLC75A1, SLC7A2, SLC7A6OS, SLC9A9, SLX1A, SMARCA2, SMARCA4, SMG6, SMIM19, SMOC2, SMPDL3A, SNRPF, SNRPG, SNX12, SNX4, SOCS4, SORD, SORL1, SP110, SP6, SPATS2L, SPCS2, SPEF2, SPEN, SPIN1, SPIN3, SPINT2, SPIRE1, SPN, SPNS2, SPOCK2, SPP1, SPTAN1, SPTLC1, SQOR, SRI, SRP19, SRP72, SRPK2, SRPRA, SRRM1, SS18, SSBP1, SSC5D, SSR2, SSR3, SSR4, ST3GAL1, ST3GAL6, ST6GALNAC4, STAB2, STAP2, STARD10, STAT6, STIM2, STIP1, STK11, STRAP, STRIP1, STX10, STXBP2, STYXL1, SUCLG2, SULF2, SUMO1, SUPT16H, SYDE2, SYNGAP1, SYNPO, SYVN1, TACC2, TAF12, TAF1A, TAF4B, TAF5L, TAF6, TAF8, TANC1, TANGO2, TAOK2, TBC1D17, TBCB, TCEA1, TCF12, TCF7, TCTN1, TERF2, TESPA1, TEX9, TFEC, TFPI, TGFB2, TGIF1, TGM1, THAP5, THAP6, THNSL2, THYN1, TIMM10, TIMM17B, TIMM9, TJAP1, TLCD4, TLCD4-RWDD3, TLE2, TLE3, TLR6, TLR8, TM4SF18, TMED7-TICAM2, TMEM125, TMEM131, TMEM138, TMEM139, TMEM176A, TMEM201, TMEM222, TMEM230, TMEM258, TMEM33, TMEM39B, TMEM45A, TMEM50B, TMEM53, TMEM74B, TMEM87A, TMEM91, TMPO, TMPRSS3, TNFSF13B, TNNC1, TNPO2, TNRC18, TNS2, TNS3, TOB1, TOM1L2, TOMM34, TOP6BL, TOR1AIP1, TPD52, TPGS2, TPP1, TPR, TPSAB1, TRDMT1, TREM1, TREM2, TRIB2, TRIM22, TRIM47, TRIM59, TRIOBP, TRMO, TRMT1, TRO, TSC2, TSFM, TSHZ1, TSNARE1, TSPAN4, TSTD1, TSTD2, TTC14, TTC21A, TTC7B, TTLL3, TUBB6, TULP3, TUSC2, TUT4, TWF1, UACA, UAP1L1, UBA52, UBAP2L, UBE2E3, UBE2I, UBE2L3, UBL5, UBP1, UBR1, UBR3, UCHL1, UCK2, UGCG, UHRF2, UMPS, UNC5C, UNK, UPF3B, USF1, USP30, USP46, USP7, VAMP8, VARS2, VNN1, VPS11, VPS26B, WASHC2A, WBP11, WDPCP, WDR19, WDR27, WDR35, WDR37, WDR46, WDR77, WDR82, WIPF1, WNK1, WSB2, WWP2, XKR8, XPO1, XPO7, YIF1A, YIPF1, YTHDC2, ZBED1, ZBED11, ZBED8L, ZBTB16, ZBTB7C, ZC3H11A, ZCCHC7, ZDHHC12, ZDHHC20, ZDHHC23, ZEB1, ZFAND2B, ZFAND4, ZFAND5, ZKSCAN1, ZMAT2, ZMYND8, ZNF121, ZNF143, ZNF155, ZNF169, ZNF185, ZNF19, ZNF226, ZNF26, ZNF266, ZNF274, ZNF300, ZNF333, ZNF384, ZNF385B, ZNF445, ZNF468, ZNF518B, ZNF524, ZNF528, ZNF546, ZNF577, ZNF585A, ZNF585B, ZNF639, ZNF678, ZNF683, ZNF7, ZNF700, ZNF75D, ZNF764, ZNF879, ZNG1B, ZSCAN23, ZSCAN30, ZZEF1

Column: 12967_2023_4674_MOESM1_ESM.xlsx-Table_S6-Unnamed_8
Genes (1269): AAK1, AAMP, ABCA13, ABCB10, ABCB8, ABCF2, ABHD14B, ABL2, ABLIM3, ACACB, ACAD9, ACADVL, ACAP1, ACCS, ACE, ACKR2, ACOX2, ACSL1, ACSM5, ACTR8, ADAM15, ADAM17, ADAM19, ADAM9, ADD1, ADGRG1, ADGRV1, ADHFE1, ADRA1A, ADRB1, AGA, AGAP3, AGBL1, AGBL5, AGPAT1, AGPAT3, AGRP, AHCYL1, AK6, AKAP7, AKR1C3, AKR1E2, AKT2, AKT3, ALG1, ALOX15, ALOX5, AMDHD1, AMPD3, AMZ1, ANAPC11, ANAPC7, ANGPTL1, ANK3, ANKRD10, ANKRD12, ANKRD42, ANKRD46, ANLN, ANO10, ANPEP, AOPEP, AP1M1, AP2A1, AP4E1, AP5Z1, APPL2, ARF4, ARFGEF1, ARHGAP15, ARHGAP17, ARHGAP22, ARHGAP33, ARHGDIA, ARHGEF18, ARHGEF28, ARHGEF3, ARL10, ARL14EP, ARL16, ARL2, ARMC3, ARMC9, ARPC1B, ARPC2, ASAH1, ASAP1, ASCC1, ASPH, ATF3, ATG4D, ATG5, ATL2, ATM, ATOSA, ATP11A, ATP11C, ATP1A1, ATP1A2, ATP5F1C, ATP5MC2, ATP5MK, ATP6V0E2, ATP8B1, ATRAID, ATRX, AUTS2, AVIL, B4GALT4, BABAM1, BACC1, BACE1, BACH2, BAG4, BAZ1A, BBIP1, BBLN, BBS9, BCAS4, BCKDHA, BCL2L12, BCL2L13, BCLAF1, BCS1L, BDP1, BEND3, BEND5, BEND7, BGN, BIRC7, BLOC1S5, BLOC1S6, BNC2, BNIP1, BOD1L1, BOLA3, BOP1, BTBD9, BTN3A2, BUD13, C11orf16, C14orf132, C1QTNF3, C21orf58, C3AR1, C8orf88, CAB39L, CACNA2D2, CACNB4, CALML4, CANT1, CAP1, CAPG, CAPRIN2, CARD19, CARM1, CARS1, CARS2, CASC3, CASP6, CASS4, CASZ1, CBX3, CCAR1, CCDC106, CCDC120, CCDC122, CCDC24, CCDC30, CCDC59, CCDC66, CCDC77, CCDC85C, CCM2, CCNB2, CCNI, CCNJ, CCS, CCT2, CD22, CD226, CD276, CD33, CD36, CD3D, CD74, CD84, CD8A, CDC37L1, CDCA7L, CDH13, CDH23, CDIN1, CDK5RAP2, CDKL2, CDKN1C, CDKN2D, CDS2, CEACAM3, CENPS, CEP120, CEP126, CEP128, CEP78, CEP97, CES1, CES2, CFAP161, CFAP20, CFAP410, CHCHD4, CHD1, CHD2, CHD7, CHD9, CHID1, CHRDL1, CHRM4, CHRNA1, CHSY1, CIAO1, CIBAR1, CIMAP1C, CIZ1, CKLF, CKS2, CLASP2, CLDN5, CLIC2, CLK4, CLN3, CLNS1A, CLU, CMC2, CMTM7, CMTR2, CNFN, CNNM2, CNOT10, CNOT2, CNOT4, CNPY4, CNTFR, COL12A1, COL13A1, COL21A1, COMT, COMTD1, COPS3, COPZ1, COQ6, COX4I1, CPEB1, CPM, CPNE5, CPVL, CROT, CRTC3, CRY2, CRYBG1, CRYM, CS, CSNK1E, CSTF2T, CSTPP1, CTCF, CTDSP1, CTF1, CTSB, CTSD, CTSF, CTSH, CTSW, CTTNBP2NL, CTU2, CUX1, CWF19L2, CYFIP2, CYP2R1, DALRD3, DAPP1, DBF4, DBP, DCAF6, DCPH1, DCSTAMP, DCUN1D4, DDR2, DDX3X, DDX60L, DEFB1, DEFB4A, DENND1A, DENND1C, DENND4B, DEPP1, DERL3, DES, DESI1, DGLUCY, DHCR7, DHFR2, DHRS1, DHRS9, DHX29, DHX32, DHX58, DIAPH2, DIXDC1, DLG1, DLST, DMTN, DNAH6, DNAJB4, DNAJC13, DNAJC7, DNASE1L3, DNLZ, DNMT1, DOCK7, DPEP2, DPH7, DPM1, DPY19L3, DPYS, DPYSL2, DRC8, DRG2, DSEL, DTL, DTX2, DUOX1, DUSP14, DUSP19, DYSF, DZIP3, EAF2, ECHDC1, ECM1, ECM2, EDA2R, EEF1AKMT2, EEF1G, EFEMP2, EGR2, EHD1, EIF2A, EIF2B4, EIF5A, ELAPOR1, ELF1, ELOVL5, EMC3, EML3, ENDOV, ENTR1, EOGT, EOLA1, EP300, EPB41, EPB41L3, EPB41L4A, EPHA2, ERBB3, ERBIN, ERF, ERGIC3, ERICH3, ERMP1, ESCO1, ESYT2, ETF1, ETFBKMT, ETV3, ETV6, EVI2B, EXOC4, EXOC5, EXPH5, EXT2, F11R, FAAP20, FAM110A, FAM124B, FAM135A, FAM13A, FAM13B, FAM149A, FAM151B, FAM177A1, FAM228B, FAM91A1, FASN, FASTKD5, FBN3, FBXL14, FBXL17, FBXO16, FBXO31, FBXO36, FBXW9, FDFT1, FERMT3, FGF7, FGFR4, FIBCD1, FIBP, FIP1L1, FKBP1A, FKBP7, FLYWCH2, FMN1, FMO1, FMO4, FNBP1, FOSB, FOXF2, FOXJ2, FPR1, FSBP, FTSJ3, FUS, FYB2, GADD45A, GALNT11, GAS7, GATAD1, GATD3, GATM, GBP4, GCDH, GCLC, GET4, GFM1, GFPT2, GFUS, GGNBP2, GK, GKN2, GLMP, GLT8D2, GLYR1, GNA13, GNAL, GNG5, GNL3, GNRH1, GORAB, GPA33, GPAT4, GPC5, GPI, GPR146, GPR153, GPR157, GPR68, GPRC5A, GPX3, GRAMD2B, GRB2, GRPEL1, GRSF1, GTF2H2, H2BC17, H4C16, H4C5, HBA1, HCK, HDAC4, HDAC9, HECTD4, HEG1, HELLS, HEY1, HGD, HHAT, HIVEP3, HLA-C, HLA-DOB, HLA-DPB1, HMG20B, HNMT, HNRNPA3, HNRNPU, HNRNPUL1, HOOK3, HOPX, HPGD, HPS4, HS3ST2, HSBP1L1, HSD17B6, HSFX2, HSP90AA1, HSP90B1, HSPA14, HSPBP1, HTR2B, HYCC1, HYOU1, IDE, IDUA, IFI16, IFI6, IFNLR1, IFT20, IFT57, IFT74, IFTAP, IK, IKZF5, IL2RG, IMP4, IMPA2, ING3, INO80E, INTS11, INTS4, INTS7, INTS9, IP6K2, IQCK, IQGAP1, IQGAP3, IQSEC2, IQSEC3, IRAK4, IRF2, IRF8, ITCH, ITGA2, ITGB3BP, JMJD7, JOSD1, KAT14, KAT6A, KBTBD2, KCNE3, KCNIP2, KDM2B, KDM4B, KDM5C, KEAP1, KHDRBS2, KIAA1191, KIF1B, KLF16, KLHDC4, KLHL20, KLHL26, KMT5A, KMT5B, KTN1, LAG3, LARP7, LCMT1, LDB1, LDHB, LETMD1, LFNG, LIG1, LIG4, LILRA1, LIMA1, LIMCH1, LITAF, LIX1L, LMO3, LMTK1, LNPK, LOC102723475, LOXL2, LPCAT1, LPCAT4, LRIG2, LRP11, LRRC25, LRRC4B, LRRC8D, LSMEM1, LTBR, LUC7L3, LY6E, LYNX1-SLURP2, LYRM1, MAB21L4, MAF, MAGED1, MAGED2, MAIP1, MAN2B1, MANF, MANSC4, MAP3K10, MAP3K11, MAP3K13, MAP4K4, MAPK10, MAPK7, MARCHF1, MARCHF6, MARCO, MARK3, MATCAP1, MBLAC2, MBNL3, MCEE, MED16, MED17, MED7, MEF2C, METTL17, METTL21A, METTL3, MFAP5, MFGE8, MFNG, MFSD1, MFSD12, MIA2, MIA3, MICU3, MIEF2, MIF4GD, MILR1, MIPOL1, MIS12, MISP, MLX, MMP9, MMRN2, MNS1, MOAP1, MOB3C, MORN5, MPIG6B, MPRIP, MRGPRF, MRPL15, MRPL34, MRPL42, MRPL53, MS4A4A, MS4A6A, MS4A7, MSANTD4, MSH5, MSLN, MSRB2, MTG2, MTMR2, MVB12A, MX1, MXRA5, MXRA8, MYO1B, MYO1G, N4BP2L1, NAA38, NAB1, NAP1L1, NAV3, NAXD, NCALD, NCAM1, NCBP2, NCOA5, NCR3, NDEL1, NDRG2, NDUFAF2, NDUFC1, NDUFV2, NEK6, NFASC, NFATC1, NFIX, NHERF1, NHS, NHSL1, NICN1, NIM1K, NIP7, NLRC5, NLRP3, NMB, NME7, NNMT, NOAZFP, NOC2L, NOD2, NOL3, NOL9, NOMO3, NONO, NOS2, NOS3, NOSIP, NPEPPS, NPIPB12, NPIPB5, NR3C1, NR4A1, NR6A1, NREP, NRP1, NRP2, NSD2, NSMCE4A, NSUN2, NSUN4, NSUN7, NT5C, NUB1, NUBP1, NUCB1, NUDT22, NUDT3, NUDT7, NUFIP1, NUP153, NUP58, NXN, OASL, OCRL, OGG1, OLFML2B, OMG, OPA1, ORM1, OS9, OSBPL11, OSBPL1A, OSBPL5, OTUD5, OXNAD1, P2RX7, P2RY2, P4HB, PAN3, PANK2, PANK4, PAQR5, PARP11, PARP6, PAXBP1, PCDHGB5, PCDHGC3, PCGF1, PCID2, PCNX4, PCOLCE2, PCSK7, PCYOX1L, PDE4B, PDGFRB, PDP1, PDPR, PDXK, PDZRN3, PEA15, PES1, PFDN1, PFDN5, PFKM, PGAM1, PGGHG, PGM3, PGPEP1, PHACTR2, PHC2, PHF10, PHF11, PHF19, PHLDA2, PI4KA, PIAS3, PIGB, PIGN, PIGW, PIGX, PIH1D2, PIK3C3, PIK3CD, PIK3R1, PIK3R2, PIK3R5, PIP5K1C, PITRM1, PKD1, PKHD1L1, PKM, PKNOX2, PLA2G2D, PLD2, PLEK, PLEKHB2, PLEKHG4, PLOD3, PLPPR4, PLXND1, PMEPA1, PNP, POC1B, PODXL, POGZ, POLD2, POLE, POLR1C, POLR2E, POLR3C, POMZP3, PPARGC1A, PPFIBP1, PPIL2, PPIP5K2, PPM1G, PPP1R18, PPP1R21, PPP2R1B, PPP2R2D, PPP2R5C, PRDM16, PRDM2, PREB, PRELID3B, PRG4, PRKCH, PRKCI, PRKD1, PRKD2, PRKG2, PRMT2, PRMT5, PRMT9, PRPF40A, PRPSAP1, PRR16, PRR29, PRR5, PRRG1, PRRG2, PRRX1, PSMA7, PSRC1, PTGDS, PTGIS, PTMS, PTPMT1, PTPN11, PTPN13, PTPN18, PTPRD, PTPRM, PTPRO, PUM1, PUS1, PVR, PXDC1, PYROXD1, QTMAN, QTRT2, R3HCC1, RAB18, RAB21, RAB25, RAB34, RAB3GAP1, RAB40C, RAB4A, RAB5IF, RAB7A, RAB8B, RABEP1, RABGGTA, RABL2A, RABL3, RACK1, RAD17, RAD51B, RAD51C, RADIL, RALGDS, RALY, RANBP3, RAP1GDS1, RARG, RARRES1, RARRES2, RASGRP3, RASSF1, RASSF4, RASSF8, RAVER1, RBBP6, RBIS, RBM12, RBM17, RBM3, RBMS1, RDH14, REC8, RECQL5, RELA, RGL2, RGL3, RHBDD1, RHBDF1, RHOT1, RIC1, RIDA, RIF1, RINT1, RIOK3, RIPK3, RMDN2, RMND1, RNASEK, RNF126, RNF13, RNF19A, RNF34, RNPS1, ROBO3, ROR1, RPAP2, RPH3AL, RPL13, RPL13A, RPL23A, RPL32, RPL36, RPL41, RPP25L, RPS16, RPS6KB2, RPS9, RRAD, RSF1, RTCB, RTTN, RUBCN, RUFY2, S100A14, S100A4, SAAL1, SART3, SCAF11, SCAP, SCARF1, SCML1, SCUBE2, SDF2, SEC23B, SECTM1, SELE, SELENOI, SEMA4D, SEMA6C, SEPTIN3, SERBP1, SERPINH1, SETD2, SF3B2, SFN, SGF29, SGK3, SH2D2A, SH3TC1, SHC2, SIAE, SIAH1, SIGLEC8, SIGMAR1, SIK2, SIPA1L2, SIRPG, SKAP2, SLC12A7, SLC25A25, SLC25A3, SLC29A1, SLC34A2, SLC35F6, SLC35H1, SLC38A10, SLC38A12, SLC38A9, SLC39A13, SLC39A8, SLC41A2, SLC45A4, SLC49A4, SLC5A1, SLC6A6, SLC71A2, SLC75A1, SLC7A2, SLC7A6OS, SLC9A9, SLX1A, SMARCA2, SMARCA4, SMG6, SMIM19, SMOC2, SMPDL3A, SNRPF, SNRPG, SNX12, SNX4, SOCS4, SORD, SORL1, SP110, SP6, SPATS2L, SPCS2, SPEF2, SPEN, SPIN1, SPIN3, SPINT2, SPIRE1, SPN, SPNS2, SPOCK2, SPP1, SPTAN1, SPTLC1, SQOR, SRI, SRP19, SRP72, SRPK2, SRPRA, SRRM1, SS18, SSBP1, SSC5D, SSR2, SSR3, SSR4, ST3GAL1, ST3GAL6, ST6GALNAC4, STAB2, STAP2, STARD10, STAT6, STIM2, STIP1, STK11, STRAP, STRIP1, STX10, STXBP2, STYXL1, SUCLG2, SULF2, SUMO1, SUPT16H, SYDE2, SYNGAP1, SYNPO, SYVN1, TACC2, TAF12, TAF1A, TAF4B, TAF5L, TAF6, TAF8, TANC1, TANGO2, TAOK2, TBC1D17, TBC1D7, TBCB, TCEA1, TCF12, TCF7, TCTN1, TERF2, TESPA1, TEX9, TFEC, TFPI, TGFB2, TGIF1, TGM1, THAP5, THAP6, THNSL2, THYN1, TIMM10, TIMM17B, TIMM9, TJAP1, TLCD4, TLCD4-RWDD3, TLE2, TLE3, TLR6, TLR8, TM4SF18, TMED7-TICAM2, TMEM125, TMEM131, TMEM138, TMEM139, TMEM176A, TMEM201, TMEM222, TMEM230, TMEM258, TMEM33, TMEM39B, TMEM45A, TMEM50B, TMEM53, TMEM74B, TMEM87A, TMEM91, TMPO, TMPRSS3, TNFSF13B, TNNC1, TNPO2, TNRC18, TNS2, TNS3, TOB1, TOM1L2, TOMM34, TOP6BL, TOR1AIP1, TPD52, TPGS2, TPP1, TPR, TPSAB1, TRDMT1, TREM1, TREM2, TRIB2, TRIM22, TRIM47, TRIM59, TRIOBP, TRMO, TRMT1, TRO, TSC2, TSFM, TSHZ1, TSNARE1, TSPAN4, TSTD1, TSTD2, TTC14, TTC21A, TTC7B, TTLL3, TUBB6, TULP3, TUSC2, TUT4, TWF1, UACA, UAP1L1, UBA52, UBAP2L, UBE2E3, UBE2I, UBE2L3, UBL5, UBP1, UBR1, UBR3, UCHL1, UCK2, UGCG, UHRF2, UMPS, UNC5C, UNK, UPF3B, USF1, USP30, USP46, USP7, VAMP8, VARS2, VNN1, VPS11, VPS26B, WASHC2A, WBP11, WDPCP, WDR19, WDR27, WDR35, WDR37, WDR46, WDR77, WDR82, WIPF1, WNK1, WSB2, WWP2, XKR8, XPO1, XPO7, YIF1A, YIPF1, YTHDC2, ZBED1, ZBED11, ZBED8L, ZBTB16, ZBTB7C, ZC3H11A, ZCCHC7, ZDHHC12, ZDHHC20, ZDHHC23, ZEB1, ZFAND2B, ZFAND4, ZFAND5, ZKSCAN1, ZMAT2, ZMYND8, ZNF121, ZNF143, ZNF155, ZNF169, ZNF185, ZNF19, ZNF226, ZNF26, ZNF266, ZNF274, ZNF300, ZNF333, ZNF384, ZNF385B, ZNF445, ZNF468, ZNF518B, ZNF524, ZNF528, ZNF546, ZNF577, ZNF585A, ZNF585B, ZNF639, ZNF678, ZNF683, ZNF7, ZNF700, ZNF75D, ZNF764, ZNF879, ZNG1B, ZSCAN23, ZSCAN30, ZZEF1

Column: 12967_2023_4674_MOESM1_ESM.xlsx-Table_S7-Unnamed_5
Genes (29): ASAP1, ATM, BBS9, CBL, DCUN1D4, EMSY, ETFA, FNDC3B, GLE1, HP1BP3, ITGAL, KCNN2, KDM1B, MAN2A1, MBNL1, MTRF1, PECAM1, PICALM, PITRM1, RERE, RSF1, SENP1, SETBP1, SLC38A1, USP33, XPR1, YY1AP1, ZGRF1, ZZZ3

Column: 12967_2023_4674_MOESM1_ESM.xlsx-Table_S7-Unnamed_8
Genes (28): ASAP1, ATM, BBS9, CBL, DCUN1D4, EMSY, ETFA, FNDC3B, GLE1, HP1BP3, ITGAL, KCNN2, KDM1B, MAN2A1, MBNL1, MTRF1, PECAM1, PICALM, PITRM1, RERE, RSF1, SENP1, SETBP1, SLC38A1, USP33, XPR1, YY1AP1, ZGRF1
